Gene lists read by software from the paper's tables and supplementary files (Rummagene). Names were converted to human gene symbols, whatever the organism studied; row order is not kept.

Genes (5): CXCL9 SIRT2 STAMBP SULT1A1 TNFSF14
Column: JPN3-82-508.nxml-Table_2-Feature

Genes (9): ADA CCL11 CCL25 CXCL11 CXCL9 LTA SIRT2 STAMBP VEGFA
Column: JPN3-82-508.nxml-Table_3-Selected

Paper: PMC12864177
